Paper: PMC8068766
Gene lists read by software from the paper's tables and supplementary files (Rummagene). Names were converted to human gene symbols, whatever the organism studied; row order is not kept.

Column: turkjbio-45-149.nxml--Gene
Caption: Genes identified by within or between cell line comparisons related with either Se or cell line (HBV) effect. The associations of each gene with oxidative stress and/or HCC in previous studies were indicated. Se: Selenium-deficiency effect, HBV: HBV-integration effect, BCL: Between cell line, WCL: Within cell line, (E): Existing DEG, (S): Steiner node, HM: Heat map, OS: Oxidative stress, r: ReportedFOXA1CYP7A1ONECUT1PITX2TXNRD1ALDH1L2ACLYTXNIPSCD5MTRTXNDC17LSM4CNBPDMPKQDPRDUTPOLD3E2F2GINS2PIK3R3TMEM97FGF13GPC3MAP7D2PPAP2AHOXD1CLYBL
Genes (27): TXNDC17 TXNRD1 DMPK CYP7A1 E2F2 ONECUT1 QDPR GPC3 FOXA1 POLD3 SCD5 CNBP FGF13 HOXD1 LSM4 GINS2 ALDH1L2 CLYBL PLPP1 MAP7D2 TXNIP MTR PIK3R3 PITX2 TMEM97 ACLY DUT
